Paper: PMC10189553
Gene lists read by software from the paper's tables and supplementary files (Rummagene). Names were converted to human gene symbols, whatever the organism studied; row order is not kept.

Column: fcell-11-1123065.nxml--Factor
Caption: growth factor β (TGF-β) from the bone matrix (Norregaard et al., 2021) (Figure 1; **Table 1**)  Chemokines and other factors from cells in the bone microenvironment that affect OSIGF1Cancer-associated fibroblastTGF-βOS extracellular vesicleVascular endothelial cellMCSF(CSF1)RANKLRANKSDF1MSC extracellular vesicleMCP-1GRO-α(CXCL1)MSCIL–8MSC and OSMSCs, Cancer-associated fibroblastCSF2/GMCSFCSF3/GCSFBMP2CCL5CXCL5IL-6Has-lncRNA MALAT1Has- lncRNA PVT1Has-miR-150Has-miR-206CXCL9CXCL10CXCL12HGFCTGFPDGFVEGFIL-1IL-4IL-10LIFPGE2VEGF-APDGF-BFAKCCL18
Genes (21): BMP2, CCL18, CCL2, CCL5, CCN2, CXCL10, CXCL12, CXCL5, CXCL9, HGF, IGF1, IL10, IL1B, IL4, IL6, LIF, MSC, PTK2, TNFRSF11A, TNFSF11, VEGFA
